Paper: PMC5340968
Source: Rummagene, which extracts columns of genes from supplementary tables. Genes are given as human symbols even where the study used another organism, and not in the table's order.

Column: supp_gr.206060.116_Supplemental_Table_S4.xlsx-Supplemental_Table_S4-Supplemental_Table_S4_Characterization_of_246_UPF1_targets
Caption: Supplemental Material
Genes (242): ABHD17B, ABHD4, ACACB, ADM5, ADO, AEN, AHRR, AIF1L, AMIGO3, AMMECR1L, AMOTL2, ANKRD52, AP3S2, AP5S1, ARFRP1, ARMC7, ARMH3, ATF3, ATF5, ATP6V0E2, BAK1, BANP, BBS4, BHLHA15, BRD2, BRF2, C11orf68, C19orf25, C1orf35, C3orf18, C3orf52, C8orf58, CACNB1, CACNB3, CALHM2, CAMTA2, CD99L2, CDT1, CEMP1, CHFR, CHID1, CHST3, CLBA1, CLSTN1, COMMD5, CPTP, CUL9, CYB561A3, CYB561D1, CYB5R1, CYP2S1, DAPK3, DDIT3, DDIT4, DEDD2, DENND3, DMBT1, DNAJB1, DNAJB2, DTX2, DUSP1, DUSP2, E2F1, EFNA1, ERF, EVC, FADD, FAM168A, FAM193A, FAM43A, FAM53B, FBF1, FBXL12, FCSK, FHL3, GADD45B, GATA2, GBA2, GFER, GFOD2, GPN2, GPR157, H2AC25, H2AX, HINFP, HSPG2, IER2, ING5, INHBE, IQCC, IRGQ, IRS2, ITPKC, ITPRIP, JRK, JUN, JUNB, KCTD7, KIAA0040, KLF10, KLHL17, KMT5C, LAMA5, LAMC3, LCAT, LDLR, LRRK1, LTBP3, MAP3K12, MAP3K14, MAST3, MED15, MELTF, MGAT5B, MID1IP1, MIER2, MISP, MOAP1, MOB2, MRC2, MRM1, MVD, MVK, NAT9, NCOR2, NOD1, NPHP4, NUDT16L1, OGFOD2, OSGIN1, P4HA3, PCSK6, PEA15, PFKFB4, PGAP3, PLAU, PLD6, PLEKHG3, PLXND1, POFUT2, PPP1R15A, PPP1R18, PPP1R37, PPP6R2, PRDM11, PRKCE, PRKRIP1, PRMT2IP, PRR5L, PTK6, PTPN18, PYGB, RAB3D, RASSF1, RFNG, RGS3, RNF123, RNF19B, RUNX3, SAP30BP, SCD, SDHAF1, SEMA3B, SERTAD1, SESN2, SGK1, SGSM3, SH3BP2, SLC25A25, SLC45A4, SLC9A8, SMG5, SNAI1, SPEG, SPINDOC, ST3GAL3, ST3GAL4, STK16, STX1A, SUN2, SWI5, SZT2, TADA2A, TADA2B, TANGO2, TBX3, TFEB, THAP3, THAP7, THEM6, TIMM10B, TLX3, TMBIM1, TMEM129, TMEM222, TMEM234, TMEM25, TMEM41A, TMEM63A, TMEM79, TNPO2, TRIM35, TRMT61A, TSC22D1, TTC31, TUFT1, TXNL4B, UBALD2, UBR4, UCN2, ULK1, UNC119B, UPP1, URM1, USP35, USP36, YJU2, ZBTB17, ZFP36L2, ZFP41, ZFYVE27, ZMIZ2, ZNF142, ZNF212, ZNF213, ZNF276, ZNF317, ZNF324B, ZNF335, ZNF500, ZNF556, ZNF629, ZNF641, ZNF672, ZNF687, ZNF689, ZNF696, ZNF697, ZNF707, ZNF747, ZNF783, ZZEF1

Column: supp_gr.206060.116_Supplemental_Table_S2.xlsx-Supplemental_Table_S2-Supplemental_Table_S2_RNA_half-life_lives_of_PTC-containing_isoforms_NMD-sensitive_and_all_isoforms
Caption: Supplemental Material
Genes (289): ABCB8, ADARB1, ADGRG1, ADIPOR1, AGAP3, ALDH7A1, ALG2, ANKRD10, ANO4, AP1G1, ARL16, ARPC4, ARV1, BAG1, BCAP29, BCAT2, BIRC5, BLOC1S1, BMP1, BPHL, BRD2, BRD8, BRD9, BTN2A1, C1orf52, C2CD3, CAMTA1, CAPN10, CARS2, CAST, CCAR2, CCDC57, CCM2, CD55, CDHR3, CDK10, CDK12, CENPV, CHKA, CINP, CIRBP, CLDN15, CMC2, CNOT1, CNOT7, CNPY2, COA1, COA8, COL25A1, CSGALNACT1, CSNK1A1, CSNK1D, CSNK1E, DAZAP1, DCAF6, DCTD, DCUN1D4, DDX46, DDX52, DECR2, DHX9, DMKN, DNASE1, DNM1, DUS3L, EEF1B2, EI24, EIF4A1, EIF4A2, EIF4B, ERGIC3, EXOSC7, FAM120AOS, FAM177A1, FANCA, FBRS, FBXL19, FBXW11, FDFT1, FIS1, FNDC3A, FUBP1, FUT8, G3BP1, GABARAPL1, GABRE, GAK, GCSH, GLS, GLYR1, GMPR2, GNAI2, GNAS, HACL2, HAUS2, HEXD, HGS, HMBOX1, HMGXB4, HNRNPA1, HNRNPDL, HNRNPH1, HSPA9, HYCC2, ICMT, IDH3A, IDS, IFT43, IL18BP, INO80E, INTS4, ITPRID2, JADE2, KANSL2, KHDRBS1, KLC1, KLHDC4, KPNB1, LRP5, LRP8, LTBR, LUC7L3, MAFK, MAGOHB, MAPK9, MCRIP2, MDN1, MELK, MESD, MIEF1, MLF2, MLST8, MPV17, MRPL48, MRPS2, MRRF, MTA1, MTERF4, MTHFD2, MTMR1, MTX2, MXD4, MYO19, NAA25, NADK, NAP1L4, NDUFA3, NDUFAB1, NDUFAF6, NDUFS4, NDUFS8, NME4, NME6, NMRAL1, NOP56, NOP58, NRG4, NUP85, NVL, OGFOD2, PAM16, PAQR3, PAXIP1, PCBP2, PCGF3, PDCD2, PDCD6, PEF1, PEX16, PGLS, PHF14, PHF21A, PIEZO1, PIGF, PIGG, PIK3C2A, PILRB, PIN1, PISD, PKMYT1, PLEKHH3, POLG, POLR2G, POLR2J3, POLR3H, PPFIA1, PPIA, PRMT1, PRPF39, PSPC1, PTDSS2, PTOV1, PXN, R3HDM4, RAB5IF, RABGGTB, RAD1, RBM39, RBSN, RCOR3, RDH13, RETREG3, RHEB, RIMKLB, RNF10, RNF149, RNF212, RNF217, RNF220, RNF4, RNF8, RPL29, RPL35, RPL8, RPS14, RPS15A, RPS2, RPS9, RSRC2, RUVBL2, SAE1, SANBR, SDHA, SDHAF2, SENP6, SETD2, SETD5, SFPQ, SHISA5, SLC11A2, SLC25A10, SLC35D4, SLC38A6, SLC7A6, SLC8B1, SMIM7, SNRPB, SRRM2, SRRT, SRSF10, SRSF11, SRSF3, SRSF4, SRSF6, SRSF7, SSR4, STX16, SUB1, SUGP2, SUPT16H, TAF13, TAF1D, TCF25, TFDP1, THUMPD2, TIMM50, TIMM8B, TM2D1, TMED3, TMEM11, TMEM134, TMEM39A, TMEM79, TMUB2, TNRC6A, TRA2B, TRAF3, TRMT2B, TTC38, TUBA1B, U2AF1L4, UBA2, UBE2E2, UBE2J2, UBP1, UNK, UQCC6, USP36, USP46, VASP, VMA22, VTI1B, WAC, YWHAE, ZBTB35, ZDHHC11, ZNF142, ZNF276, ZNF789
